Paper: PMC7891793
Source: Rummagene, which extracts columns of genes from supplementary tables. Genes are given as human symbols even where the study used another organism, and not in the table's order.

Column: pone.0246695.s006.xlsx-Tx_6_v_2_ll-Unnamed_1
Caption: Differential gene expression in lung lesions in group 6 compared with lung lesions in group 2.(XLSX)  Click here for additional data file
Genes (80): CFAP263, HSD17B13, DNAI7, AK7, CCDC146, RIBC1, S100A2, RSPH1, MME, AREG, KIF27, NOL10, MYO9A, DBI, SEC14L3, KCNMB1, RSPH10B, TPMT, SLC15A1, PALM2AKAP2, DNAH11, ANXA3, MYH11, DNAH9, PTPRK, CYP4B1, AKAP12, FCGR2B, TGFB2, SORBS1, CCDC39, SPATA18, SPEF2, ZDHHC3, DNAAF11, CTSK, PPP1R14A, CSTB, CA3, PDZD2, MICU3, SLC30A7, PHGR1, ADGRL2, KIF13A, TNS1, MNS1, TCF7L2, CAPS, CCDC170, STK33, SLC39A8, SPA17, CCDC40, SCN3A, CFAP144, ADGB, DNAI4, RAMP3, TBX3, NCKAP5, SPTBN1, LRRIQ1, KCNJ15, ARL1, CFAP43, EREG, HACD4, GATA3, CLXN, MAP2, CTHRC1, DPF1, S100A11, LXN, RSPH4A, DRC2, ERG, SPAG17, ODAD4

Column: pone.0246695.s007.xlsx-Tx_6_v_2_ln-Unnamed_1
Caption: Differential gene expression in lung tissue without lesion in group 6 compared with lung with no lesion in group 2.(XLSX)  Click here for additional data file
Genes (10): FBLN1, FBN1, CENPF, LUM, SERPINE2, SGK3, CKAP2, NUF2, GIMAP7, MIS18BP1

Column: pone.0246695.s003.xlsx-ll_v_ln_Tx_1-Unnamed_1
Caption: in the range from 36 to 48. Lists of genes are presented in the **S1 File**  Differentially expressed genes in comparison of lung tissue with lesion and lung tissue without lesion in groups 1–6.(XLSX)  Click here for additional data file
Genes (23): HSD17B11, VEZF1, SRSF11, EPB41L3, ADA, C1QA, MSR1, TIMD4, SLC40A1, WWP1, MARCO, AXL, PRKCB, CD36, MT-CO1, ENO3, GYG1, PROS1, CR2, FCGR3A, CIAO1, ADCY7, CD5L

Column: pone.0246695.s003.xlsx-ll_v_ln_Tx_2-Unnamed_1
Genes (29): CIAO1, CD5L, RAPGEF4, ADA, BMPR2, PROS1, TCF7L2, MARCO, PRKCB, C1QA, VEZF1, ADIRF, MSR1, DEPP1, CD36, ENO3, ADCY7, MT-CO1, HSD17B11, SLC40A1, GYG1, CDH5, ANXA3, AXL, NOL10, EPB41L3, PPM1F, TIMD4, CR2

Column: pone.0246695.s003.xlsx-ll_v_ln_Tx_3-Unnamed_1
Genes (51): ENO3, SRSF11, CD5L, DNAJB1, MFNG, EPB41L3, IST1, TIMD4, ADA, TCF7L2, FCGR3A, ARHGAP17, CD86, CMTM3, WWP1, XDH, TMBIM6, CDH5, PRKCB, CD36, PCMT1, SH2D4A, FNBP4, PPFIBP2, IGFBP3, CYP26B1, RAPGEF4, CIAO1, C1QA, HSD17B11, CLK1, FAM181B, ANXA3, ADCY7, BMPR2, AXL, SUCNR1, MARCO, PHF14, C1QB, CR2, LRRC8D, MSR1, GYG1, RNASE6, ADM, FNDC3B, MT-CO1, VEZF1, PROS1, SLC40A1

Column: pone.0246695.s003.xlsx-ll_v_ln_Tx_4-Unnamed_1
Genes (32): C1QA, ADA, RAPGEF4, HSD17B11, CMTM3, MT-CO1, EPB41L3, ARHGAP17, TIMD4, WWP1, CDH5, VEZF1, SRSF11, CR2, MARCO, PROS1, CD5L, PRKCB, ENO3, CD8A, TCF7L2, SLC40A1, RASA3, FNBP4, SUCNR1, C1QB, MSR1, POGK, CD36, ANXA3, WNK1, ADCY7

Column: pone.0246695.s003.xlsx-ll_v_ln_Tx_5-Unnamed_1
Genes (40): NOL10, RAPGEF4, TCN2, CR2, AXL, CD5L, C1QA, DCAF7, TFPI, MARCO, FHL1, CDH5, ENO3, CIAO1, CYP26B1, RNASE6, PGM2, GYG1, PROS1, CD8A, COMMD3, C1QB, TCF7L2, VEZF1, FCGR3A, PRKCB, FNBP4, ADA, WWP1, MSR1, MT-CO1, ANXA3, ADCY7, MFNG, HSD17B11, ABTB2, WNK1, EPB41L3, CD36, TIMD4

Column: pone.0246695.s003.xlsx-ll_v_ln_Tx_6-Unnamed_1
Genes (34): PHF14, C1QB, ADCY7, CD36, AXL, ARHGAP17, PRKCB, PNP, WASHC5, ADA, HSD17B11, DNAJB1, MSR1, VEZF1, MT-CO1, ENO3, C1QA, CD180, SLC40A1, EPB41L3, CMTM7, XDH, IGFBP3, SRSF11, FNBP4, RNASE6, CMTM3, CLK1, TIMD4, MARCO, CR2, PROS1, CD5L, TTYH2

Column: pone.0246695.s008.xlsx-Sheet1-Unnamed_2
Caption: Differential gene expression data viperin, prostaglandin synthases and FC epsilon signaling.(XLSX)  Click here for additional data file
Genes (45): EDN1, SOS1, PIK3CD, LCP2, BTK, PIK3CA, MAPK9, TBXAS1, KRAS, VAV1, MAPK13, PTGS2, GRB2, LYN, MAP2K1, PTGES3, NRAS, MAPK3, PLA2G4A, FCER1G, PTGES, VAV3, MAPK1, SOS2, PTGS1, PIK3R3, PIK3R1, RAC2, INPP5D, MAPK14, RAC1, PTGDS, MAP2K7, ALOX5, RAF1, PRXL2B, MAPK8, AKT3, MAP2K4, FYN, TNF, MAP2K2, RSAD2, ALOX5AP, PDPK1

Column: pone.0246695.s004.xlsx-Sheet1-Unnamed_1
Caption: expression, lists of genes that differentially expressed uniquely in certain treatment groups were generated (**S2 File**)  Lists of differentially expressed genes that were unique for the certain treatment groups.(XLSX)  Click here for additional data file
Genes (39): TCF7L2, SH2D4A, SRSF11, DNAJB1, TMBIM6, WASHC5, CD86, ADM, CD8A, FAM181B, ANXA3, CDH5, RNASE6, TCN2, XDH, PGM2, CLK1, ARHGAP17, BMPR2, C1QB, CD180, WNK1, FHL1, RAPGEF4, PCMT1, IST1, PNP, IGFBP3, ABTB2, DCAF7, PHF14, TTYH2, COMMD3, MFNG, CYP26B1, CMTM7, FNDC3B, LRRC8D, FNBP4
